Paper: PMC7480009
Source: Rummagene, which extracts columns of genes from supplementary tables. Genes are given as human symbols even where the study used another organism, and not in the table's order.

Column: v1.xml-Table_1-symbol
Genes (33): DYNC2H1, HRAS, MAP4, ACTC1, MYH9, DES, LMNA, TUBA1A, MYH6, TUBB2A, SPTBN1, TTN, PLN, NDUFS4, DSP, ADAMTS8, SORBS1, CTNNB1, JUP, AR, VIM, VCL, GSTM5, EHD4, COL6A1, STAT3, SOD2, ACAT1, SPTBN4, MYL2, SETX, SORBS2, ANXA2
